Paper: PMC5097692
Gene lists read by software from the paper's tables and supplementary files (Rummagene). Names were converted to human gene symbols, whatever the organism studied; row order is not kept.

Column: v1.xml-TABLE_3-Gene
Genes (24): ABCC9, ACTN2, AKAP9, CACNA1C, CACNB2, DMPK, DSP, EYA4, GATA4, JUP, KCNH2, KCNJ5, KCNQ1, LDB3, LMNA, MYBPC3, MYH6, MYH7, NUP155, SCN1B, SCN5A, SGCD, TNNT2, VCL

Column: v1.xml-TABLE_4-Gene
Genes (9): ACTN2, CACNA1C, DSP, DTNA, JUP, MYH6, MYH7, MYO6, SCN5A
